Gene lists read by software from the paper's tables and supplementary files (Rummagene). Names were converted to human gene symbols, whatever the organism studied; row order is not kept.

Genes (5): CLDN11, RDH13, TMTC1, FOXP2, UCHL1
Column: fgene-12-705708.nxml--Gene_name
Caption: Cox model and the patterns of probes related to these genes by BACkPAy into **Table 1**  Significant genes for diagnosis of gastric cancer by Cox modelRDH13CLDN11TMTC1UCHL1FOXP2

Paper: PMC8313381
